Paper: PMC5992482
Gene lists read by software from the paper's tables and supplementary files (Rummagene). Names were converted to human gene symbols, whatever the organism studied; row order is not kept.

Column: main.nxml--Gene_Symbol
Caption: cancer cells compared with other solid cancer cell lines20 (Table S1). As shown in **Table 3**  Effects of Yuanhuadine and Gefitinib on Gene Expression in H292-Gef CellsNNMTOLR1ZNF629IL6CPA4DHCR7TGFB2SMAD6SERPINB2ESM1LAMA3KRT6AANGPLT4LAMC2IRF7ADRB2MAOAPTGS2IL24ANTXR2PLAUIL1R2IL8SH3KBP1KRT6BITGA2NET1H1F0HSD17B2ADAM8LAMB3PPARDEPHA2SH3PXD2ACD59PPP2R5B
Genes (35): ADAM8, ADRB2, ANTXR2, CD59, CPA4, CXCL8, DHCR7, EPHA2, ESM1, H1-0, HSD17B2, IL1R2, IL24, IL6, IRF7, ITGA2, KRT6A, KRT6B, LAMA3, LAMB3, LAMC2, MAOA, NET1, NNMT, OLR1, PLAU, PPARD, PPP2R5B, PTGS2, SERPINB2, SH3KBP1, SH3PXD2A, SMAD6, TGFB2, ZNF629
